Paper: PMC7261567
Gene lists read by software from the paper's tables and supplementary files (Rummagene). Names were converted to human gene symbols, whatever the organism studied; row order is not kept.

Column: EHF2-7-1210.nxml--ABCC9
Caption: performed with a gene panel including 80 genes associated with inherited cardiac disease (Table **1**)  Genes associated with sudden cardiac death and inherited cardiac diseases used in the NGS 80 gene‐panelTGFBR2TMEM43TMPOTNNC1TNNI3TNNT2TPM1TTNTTR
Genes (11): ACTA2, ACTN2, AKAP9, ANK2, ANKRD1, BAG3, CACNA1C, CACNA2D1, CACNB2, CASQ2, CAV3

Column: EHF2-7-1210.nxml--COL3A1
Genes (13): COL5A1, COL5A2, CSRP3, DES, DMD, DSC2, DSG2, DSP, EMD, FBN1, FBN2, FHL1, FHL2

Column: EHF2-7-1210.nxml--GLA
Genes (13): GPD1L, JUP, KCNE1, KCNE2, KCNE3, KCNH2, KCNJ2, KCNJ5, KCNJ8, KCNQ1, LAMP2, LDB3, LDLR

Column: EHF2-7-1210.nxml--LDLRAP1
Genes (13): LMNA, MYBPC3, MYH11, MYH6, MYH7, MYL2, MYL3, MYLK, MYLK2, MYOZ2, NEBL, NEXN, PCSK9

Column: EHF2-7-1210.nxml--PKP2
Genes (12): PLN, PRKAG2, RBM20, RYR2, SCN1B, SCN3B, SCN4B, SCN5A, SMAD3, SNTA1, TCAP, TGFB3

Column: EHF2-7-1210.nxml--TGFBR1
Genes (9): TGFBR2, TMEM43, TMPO, TNNC1, TNNI3, TNNT2, TPM1, TTN, TTR
